Source: Rummagene, which extracts columns of genes from supplementary tables. Genes are given as human symbols even where the study used another organism, and not in the table's order.

Genes (888): AJUBA AKAP7 FASTKD1 HMGCR RGPD2 P2RX1 TRIM71 RAB3D GBP4 PPP1R16B GBP3 NPIPB15 C1orf21 PLK3 PSAT1 LIPN GOLGA7B ACAT2 B3GNT5 LRRC27 EPS8L1 SPDEF FGFR1 GALNT3 NIPAL4 RBBP9 TMEM182 CIT EMX2 MGST1 GSPT2 TRPM5 SLC20A1 PRXL2A VWCE NOVA2 CFAP92 ZBED11 HSPE1 ZNF595 AK4 TMEM106B LENG8 PARD6B MAFK NLRC5 CABP1 TMBIM4 PDK3 PLIN5 CFH SRGAP1 ADAM28 PCDH9 ADAMTS7 CD79B MPP3 CPNE7 NSG1 RALGDS METTL15 SPMIP4 PECR LIN9 GIPC3 SAMTOR ADAMTS6 GHRL LIPG PDE10A DNAJC12 ALDH9A1 FN1 PLEKHG2 MAGI1 PEX11A NIPSNAP3A PDE4DIP KLHDC8B CMTM8 MYLK3 RASGRP3 DNAJC24 TMEM144 YAE1 ETFRF1 OSM PHYH HRH1 NKAP BTBD19 PLGRKT TAF9B RBM47 STAB2 RBPMS SYNJ2 CXCL3 VGLL3 PCYOX1 MAMSTR IL6R STC1 PCDH18 TENT5C MAPK4 TMEM52B HDAC5 SIPA1L1 TCEA3 MMP19 FRMD4B PTPRN2 COX17 CETN3 ABCC12 ROR1 BBS4 AMFR SAMD4A VSTM2L ARL14EP IL6 MAT1A ERG28 PRMT6 ATP2A1 SEL1L3 MPP2 NAPEPLD MNT PXMP4 BCO2 AGAP6 IRF9 RAD21L1 ADCY2 SLC2A10 DCAF12 UBXN10 MTRES1 RGCC SLC12A8 PLEKHG6 ZBED8 SLC16A10 NFKBID PGRMC1 NOVA1 MMP25 PPM1L EXT1 ACADSB ZNF354A THBS1 PFKFB3 DNM1 PMP22 HPSE SMTN CHRNB1 DRGX SATB1 FAM111A RMC1 IFITM10 ZNF584 APC2 INSIG2 PAPPA TRIM46 HVCN1 SGK1 VWA5B2 IMPA1 SPHK1 LTBP2 RPA3 FMO4 SLC2A3 CMC1 CENPS PNPLA3 TUBB3 C13orf46 ADRA2B CDPF1 ARL3 GALNT15 ASB13 NUDT12 AKAP5 PLEKHM2 NYNRIN C9orf43 CREB5 SLC5A10 SCOC GAS2L3 DNAH17 CHRNA9 AMACR C3orf52 LRP8 TGFB2 B4GAT1 MRAP2 RPP25 CASQ1 PEX2 ZBTB43 SCML2 TET3 CLDN3 KBTBD3 ITPRIP KIFC2 EFCAB11 ANKRD30BL NDUFB4 CILP2 ANKRD10 CSTF1 GPD1L MPRIP BMP2 GPX8 TRIM72 MYORG ICOS ATP1A4 C2orf76 CRHBP MAGED1 CRABP2 MIX23 SOX6 PEG3 ANPEP IL12RB2 PPM1N PLEKHA6 HPX RHBDF1 SMIM10L2A CHCHD4 LOXL4 HECW2 GRIP1 H4C8 PARD6A VPS37D FADS1 GLO1 UNG DRC11L ADGRB2 GPRASP2 CYP2S1 NTPCR SLC16A4 CCDC90B COMMD2 FUT3 THRB SULT1A1 NDST4 FAM216A HLA-DPA1 ZNF219 DNAAF1 PTPRE APOL4 WTIP SAXO5 NR4A2 CROCC RASD2 SAMD11 LAMA3 GP5 ACP3 HPF1 WNT1 RGPD1 CCDC24 LYNX1 MAP2K3 SLC25A34 THEM6 LSMEM1 QNG1 CREBBP NUDT6 KAT14 ZNF506 LMNTD2 HBEGF CLBA1 SLC26A2 MSMO1 SLC1A1 PELI3 ZIK1 C4orf50 DOK3 COMMD10 SLC7A1 FLNA SPDYA NDST2 ARAP3 GAB2 SLC67A2 TMEM97 APOBEC3G MICALL2 CD163L1 NPFFR2 PRKCG NPIPB12 PYGM ANKEF1 PTCH2 SH3BP4 MRO RGL3 EID3 PPP1R3G FAM171B ACMSD OPTC UBASH3B RGPD5 MX1 SHOC1 GINS1 PBX1 FGG CCDC28A PPCS ABCB1 AMZ1 CCDC106 TTLL8 MRPS33 RUNX1T1 AZU1 CDH16 UMAD1 LOC112694756 NLRP6 ABCC3 JPH3 BET1 TTC21A LNPK LONRF3 TMEM9 TAS1R1 FAM163A SDS PRELID2 BBS2 CPT2 FBXO36 PDE4A ZNF468 SYT4 NDUFB5 TNFRSF4 ZNF74 FOSL1 HLA-G MTNAP1 CLIP2 TCAIM RIDA C9orf152 NHLRC2 QPCT TMEM60 ARFIP1 PELI1 GTF2H2 HTR7 C3 TMEM184A ABL2 CARD9 CXCL2 DGKD KIF5C FGF5 TPD52 SLC30A10 CCDC8 INHA ATP13A3 TINAGL1 RHOT1 NRP2 C5orf63 TM7SF2 TPK1 CCPG1 ADCY10 ALOXE3 CYB5B IRF1 TRPM6 CDC7 FAM180B CDC42BPG SEMA4A MRPL49 RNF170 NOL3 IFRD1 ANKRD24 SNAPC3 NABP1 PIP5KL1 CYP19A1 RUBCNL MPC1 TRUB1 ACKR3 ENPP5 PNMA8B TTC9B RAB40A GPRIN3 FUT6 TMEM68 C9 CRYBG1 IPCEF1 IL4R MSI2 PAK5 TBC1D8 ANOS1 TMEM223 MDGA1 PHF24 ZNF181 PCSK9 UTP25 NT5DC3 TUBB4A CASTOR1 ZBTB17 REEP1 FRAS1 TECRL ATP6V1E1 ORC5 SCD HILPDA ANXA1 RDH11 AKAP12 RHBDD2 IGFN1 SCARF1 JAG1 ADGRE2 ANKH MZT1 IMMP2L KCNC4 LRRFIP1 SPOCD1 ATG4A TOX2 SGSM1 NBPF3 BACH2 PRRX1 LDAH ELAPOR1 SDHAF4 ZNHIT2 HADH ZMIZ1 BRI3BP CDK20 TGM2 SC5D CA5B RNFT2 C22orf23 PIM1 GSDMB HAND2 AVPI1 ELMOD2 FAM124A RMDN2 HLTF HAS1 APOO PAFAH2 BGLAP PSD2 PLAUR PGP NR1H4 SGCD SLC47A1 FA2H CTRC MELTF HYAL1 SCUBE2 PAQR6 SMIM1 RBM44 DNAH1 LRRK1 SHMT1 THAP5 ZNF80 TSPAN12 H2BC7 SH3BP2 TRIO RPA2 INSIG1 LINGO3 KCNJ12 MRPL39 HPS5 TMEM135 MANSC1 DOT1L AKR7A3 AP3S2 HSD17B6 CBLIF CENPM MAP3K8 HSD3B1 BORCS6 FADS6 ZNF517 ORC3 CDC23 HMGCS1 MUC17 SLITRK2 ABHD6 MUC13 VRK1 TP53AIP1 ZNF276 ZNF785 VCL PIEZO1 EPB41L4B EPS8 AOX1 GNB5 PTP4A1 TREML4 PTPRF ITGA9 ITGAX ADCY4 FBXO3 BNIP3 FDPS NIPSNAP1 MACROD2 JAM2 MX2 SRRM5 LACTB2 BICD1 DENND2C CMBL TMEM217 IL3RA ZNF185 FAM162A RFX2 CEP170B MGARP FBXO4 OSGEPL1 SPTSSA TSSK4 IGF2BP2 AFAP1L2 GOLPH3L SPOCK3 GRK5 CYP11A1 ADM2 IDI1 PACC1 TTC22 SMIM10L2B PSME4 FANCF BMAL2 CRIPT CELSR3 GOLGA6B THOC6 HSD3B2 SVIL QPRT IMP3 STAU1 SLC25A1 MUC6 TINCR FBN2 MOCS2 IDH1 PKIA CA13 ASTL PCYT1B ACTR6 HAPLN3 KIFBP SYT12 NDN MICAL1 LARGE1 ARNT2 APOBEC3F NHLRC3 SLC25A4 ITGB8 LIPE GATM CHD2 PAIP2B GRM2 FBXO15 PRKAB1 DEPTOR CBR4 KRTCAP3 RELT LFNG KCNMA1 PDE2A RABGEF1 SLC22A1 FSCN3 REXO5 MTSS1 USP54 RIPOR3 ANKRD28 ARL15 TJP2 ACP4 ASAP2 EDN1 SBNO2 ANKRD46 CCDC57 QTGAL DISC1 PHGDH SORBS1 CISD2 ETFBKMT COMMD6 TTC39A NUP43 HMGA2 KGD4 MAB21L3 OSBPL6 SH3BP5 MRPL13 TGDS GDF11 LY6G6C TRIM25 ARL4C ENPP2 SMIM30 TEX35 PCNT EPHA2 CEACAM19 PDLIM3 TMEM88 MADCAM1 TEX14 RAPGEFL1 PDLIM2 SLC33A1 GFRA1 FADS2 SMIM11 C17orf58 EIF4A1 POGLUT1 CBX5 PRDM8 SPNS1 FNDC10 TSNAX FAM220A ARHGEF6 MYH11 RPL39L SDHAF3 SEPTIN3 MRPL34 VAMP4 PFKFB4 GOLGA6A OBSL1 SPTBN5 EMP1 DUOXA2 HEG1 MUC5AC KDELR3 ZSWIM6 SLC7A4 DBT BEX5 PYM1 NOD2 MTUS2 F8 MCM6 COX16 KIF21B HINT3 ZNF737 PEX3 ARHGAP26 AGPAT4 HTRA3 TNFRSF25 TCEAL8 HMGCL RNF208 SLC9A5 SMTNL1 SH2B2 SERPINF2 NR4A3 ENDOG STING1 RFTN2 SAXO6 C16orf96 SLC35A5 SLCO4C1 ZNF616 MYPOP RASAL2 UBL4A CHMP4C LHX4 PRXL2B FLNC JAG2 ARHGAP20 TCEAL7 SLC46A1 ATP9A SYDE1 GTF2E1 DYNC2LI1 LOC400499 TSPOAP1 KCTD13 SLC22A23 SLC17A3 PIGP MPHOSPH6 ODAD3 H4C5 ZNF335 VDAC3 CDH23 MYH9 PDCD1 VAMP1 SLC50A1 TPRG1L DOP1B PGPEP1 PHLDB2 SCN9A WDR31 PLAAT5 MRAP PLPP2 ABHD10 GDPD1 MAGEH1 ZNF24 MRPL50 ACE LDLR SLC22A17 DACH1 CYP27B1 TMEM17 GGN LSMEM2 TMEM64 TTC9C ETS2 AHNAK TDRKH SMIM10 CHEK2 KAZN VEGFB CD24 SPINK1 CWF19L2 TRIB1 SLC25A40 GSTA1 ORAI3 PHKG1 LDHD UBE2T ARHGAP27 SLC7A11 COL12A1 CRB2 FCGBP NDUFA5 SYT1 CARD10 GPR75 ACBD7 IL17REL DOC2B MEX3B LETM2 THNSL1 KDM6B FAM174A ZNFX1 PLIN4 ASB2 DUOX2 NRIP3 ACTN1 PTX3 IL18 JARID2 NXF1 SESN1 PNPLA1 TMT1A RNF150 EYA2 ACOT4 SPRR2F AHRR STX3 PREPL CPLX4 HIPK2 PEAR1 DECR1 OTUD6B ERMP1 CALB1 NPC1 EHHADH B3GNT4 GSTA4 CAVIN1 DTWD2 TEAD4 P2RX6 TRIQK
Column: 13048_2024_1573_MOESM2_ESM.xlsx-res_2_7_new-Unnamed_0

Genes (886): OBSL1 RNF170 TMEM182 PDE4DIP CYP2S1 IDH1 SYT4 HRH1 ZBTB43 SLC25A4 PDLIM2 PTPRN2 PXMP4 TMEM223 C22orf23 EIF4A1 SRRM5 RNFT2 BBS2 LHX4 PAIP2B HPSE IL6R SH3BP5 CIT SCD LDHD DOK3 C3orf52 THRB YAE1 TAF9B ATG4A C3 HBEGF MPRIP CISD2 MRPL39 EXT1 FRAS1 SRGAP1 SPTSSA ASB2 SOX6 TPRG1L NPFFR2 KDM6B RIPOR3 TSPAN12 PYGM HMGA2 NDUFB4 PLIN5 TMT1A SULT1A1 PLEKHG2 WTIP GSDMB SPTBN5 C9orf152 ORC3 CPLX4 PPCS GPR75 SPRR2F C4orf50 COMMD2 NYNRIN TINAGL1 RFTN2 SCML2 MAT1A TMEM184A CYP19A1 SLC47A1 RFX2 GPRASP2 ADAM28 BET1 GBP4 HLA-G VWCE ZNFX1 ADAMTS7 ZBED8 MICALL2 ENPP2 NAPEPLD SYNJ2 CASTOR1 ENPP5 ZNF584 AKR7A3 AKAP12 TGM2 DACH1 APOBEC3F EHHADH PIEZO1 PARD6A CD24 SBNO2 TDRKH CARD10 ZNF354A EPS8L1 MAP3K8 MYPOP SLC12A8 CEACAM19 GHRL ZNF616 ABCC12 TEAD4 ANKEF1 NIPSNAP3A FAM124A CREBBP IDI1 KIF5C STING1 H4C8 CBX5 NOVA1 EPB41L4B FAM171B PDK3 UBE2T RUBCNL AKAP5 PEG3 SMIM11 MRPL49 PSME4 LTBP2 DOP1B ALOXE3 PSD2 P2RX6 ARL15 FDPS TSSK4 NR1H4 PLEKHG6 MAFK DEPTOR GOLGA7B SPMIP4 CA5B WNT1 HTR7 KCNC4 CREB5 KRTCAP3 ORC5 SLC1A1 HSD17B6 HPS5 TEX35 LINGO3 ZNF737 HILPDA NXF1 SNAPC3 ZNF506 CCDC90B VEGFB HTRA3 DNAJC12 JPH3 ITGAX AGAP6 NUP43 MDGA1 RHBDF1 CLIP2 FBXO3 RIDA BGLAP NDUFB5 ADAMTS6 DNAAF1 PTPRF TMEM106B RBM44 CSTF1 RGPD5 PLPP2 BBS4 MRPS33 RPP25 ADGRB2 CLDN3 HLA-DPA1 CPNE7 SERPINF2 RPA2 NPIPB15 HMGCS1 PHGDH CMC1 NUDT6 OSGEPL1 PAK5 RBM47 FAM174A ATP13A3 MMP19 KLHDC8B CASQ1 SLC5A10 TUBB4A COMMD10 MPHOSPH6 MPP2 IL3RA JAG2 MSMO1 FAM216A CRIPT IFITM10 NLRC5 STC1 BMAL2 PHKG1 FOSL1 SLCO4C1 TMEM68 CPT2 ACKR3 SH2B2 ADM2 SLC26A2 SESN1 AKAP7 PARD6B HFE QNG1 SLC46A1 PTP4A1 MUC13 PGP TRIM71 EMX2 ASTL KAZN NOVA2 CILP2 TNFRSF25 TCEA3 UTP25 PAPPA PPP1R3G PRXL2B IRF1 SHOC1 CABP1 HMGCR PYM1 ARNT2 CMBL ACMSD PLEKHA6 DTWD2 AFAP1L2 C1orf21 GGN LSMEM1 FAM220A CHRNA9 SLC17A3 MAPK4 ETFRF1 RGPD1 TP53AIP1 SLC22A1 TTLL8 NIPSNAP1 RAB40A SH3BP4 DRGX CDK20 ADCY4 RUNX1T1 VSTM2L CDH16 AJUBA SAMD11 VRK1 SMTNL1 PCYT1B SPDYA HSD3B2 ARL3 LONRF3 GRK5 ODAD3 DENND2C IL12RB2 MYORG F8 SLC7A1 ANKRD30BL ANKRD10 NLRP6 ZNF219 NRIP3 NOL3 GSPT2 SCARF1 LDLR POGLUT1 CCDC57 PREPL CBR4 C16orf96 CROCC REXO5 B3GNT5 CELSR3 LNPK TRIO SEL1L3 PEX3 GPRIN3 PIM1 HAND2 ITPRIP RNF150 AZU1 SLC50A1 CENPS KBTBD3 KCTD13 GTF2E1 FUT3 RALGDS SAMTOR ZNF24 QPCT PNMA8B ZNF335 PTCH2 NSG1 TMEM17 KAT14 PRDM8 RMC1 RBPMS MUC5AC REEP1 SEMA4A GDPD1 GFRA1 TRUB1 SPOCD1 SYDE1 FASTKD1 CMTM8 NDST4 ATP2A1 SDS TTC22 ATP6V1E1 BMP2 CD79B FLNC FRMD4B UMAD1 MADCAM1 DOT1L WDR31 DGKD DRC11L MRAP MANSC1 TECRL NKAP LETM2 TGFB2 TRPM5 COMMD6 MYLK3 EPHA2 ERG28 NDN AVPI1 BICD1 NPIPB12 PGPEP1 OTUD6B KGD4 TUBB3 RDH11 MTRES1 LIPG GATM TINCR LENG8 TPK1 PAFAH2 KCNJ12 PDCD1 HECW2 NBPF3 CENPM ACP3 TMEM217 THNSL1 FSCN3 PCDH18 RGPD2 C13orf46 ARHGAP26 SATB1 OSM LAMA3 SH3BP2 RASD2 IL18 GTF2H2 LOXL4 NHLRC3 RABGEF1 SLC35A5 PMP22 IMMP2L FN1 ABHD6 PHF24 PLAUR CEP170B DUOXA2 PCYOX1 SMIM1 EPS8 HPX TTC9C GINS1 CDH23 SGCD CETN3 SAMD4A MRPL34 HAPLN3 CDC42BPG LDAH VAMP1 ATP1A4 HSPE1 UBXN10 LYNX1 STX3 TOX2 ACBD7 NDST2 ENDOG VAMP4 GSTA4 DUOX2 UBL4A C17orf58 TRPM6 LIN9 SMIM10L2B METTL15 RHBDD2 TREML4 MRPL13 CA13 RPA3 ANPEP TMEM135 PLGRKT LIPN TMEM88 APOL4 HLTF NOD2 FLNA KDELR3 SCN9A KIFBP CXCL2 CFAP92 GLO1 IL4R MPC1 COX16 ABHD10 HVCN1 APC2 LRRFIP1 IGF2BP2 MAP2K3 MPP3 MEX3B PELI1 TMEM9 HPF1 B3GNT4 QTGAL TET3 FNDC10 FBXO4 ARL4C TENT5C SDHAF4 NIPAL4 PDLIM3 STAB2 CHD2 TSNAX PFKFB4 ACOT4 MAGI1 CARD9 MSI2 ABL2 TRIM25 LY6G6C C9orf43 CTRC HMGCL ZSWIM6 SGSM1 MOCS2 COX17 AHRR LRRK1 IPCEF1 ARAP3 ZNF185 VCL ASAP2 MTUS2 ADRA2B DNAH1 EYA2 GOLGA6B NABP1 CD163L1 GALNT15 PKIA AP3S2 ROR1 DNM1 NT5DC3 SMTN PNPLA1 PLAAT5 PEX2 TTC9B NHLRC2 SLC7A11 SLC20A1 BCO2 SAXO5 CLBA1 ANXA1 TPD52 JAG1 ASB13 PECR SLC25A1 CHRNB1 ETS2 CDC7 HADH HIPK2 ADCY10 PRXL2A ANKRD46 SLC22A17 ZNF595 BTBD19 CHEK2 GAB2 IMPA1 SPHK1 SGK1 PACC1 RAD21L1 TRIM72 DOC2B TTC21A MICAL1 SLC16A4 MUC6 OPTC RAPGEFL1 ZBTB17 SLC25A34 ABCC3 GP5 ANKH ELAPOR1 NUDT12 PPM1N TSPOAP1 PCDH9 MMP25 MGARP MTSS1 SYT12 SC5D DNAH17 TCEAL7 PDPK1 COL12A1 INHA PDE10A TNFRSF4 LFNG FGFR1 C2orf76 CXCL3 MNT LRP8 ICOS ARHGAP27 PAQR6 PTX3 CRYBG1 FAM163A ITGB8 BNIP3 ZNF181 TMEM52B CWF19L2 ADCY2 DISC1 SLC2A3 ZNF276 ATP9A GPX8 AMZ1 KIF21B MACROD2 RAB3D SLC22A23 SCOC RNF208 PCNT CRABP2 FGG HDAC5 SLITRK2 CCDC28A SMIM10L2A SVIL SLC16A10 PLK3 TRIB1 ALDH9A1 ZNF517 PEAR1 TMEM144 FGF5 OSBPL6 NTPCR PIGP ANKRD24 RELT VDAC3 CFH MRPL50 VPS37D LSMEM2 ARHGAP20 THBS1 PELI3 FBXO36 ITGA9 SLC67A2 SLC25A40 RGCC RHOT1 KCNMA1 THEM6 ZNF80 MIX23 UNG TJP2 BORCS6 TCEAL8 SYT1 ACTN1 MRAP2 AMACR GOLPH3L KIFC2 MELTF GAS2L3 HEG1 CYP11A1 RMDN2 TMBIM4 SLC7A4 SIPA1L1 ETFBKMT TM7SF2 HYAL1 PRELID2 USP54 FUT6 VGLL3 ZNF785 PTPRE GRIP1 CDPF1 TMEM64 MRO ACAT2 SDHAF3 PDE2A SORBS1 BACH2 ANOS1 PHYH FANCF JARID2 GSTA1 TMEM60 MGST1 FBXO15 UBASH3B IMP3 SLC30A10 PSAT1 FAM180B PPP1R16B APOBEC3G RGL3 MTNAP1 ZNF468 SPDEF SLC2A10 ZBED11 SPINK1 FADS1 MCM6 SLC9A5 IL17REL AMFR EFCAB11 CCDC106 LRRC27 GDF11 DECR1 CHCHD4 SMIM30 PCSK9 H4C5 NRP2 MZT1 DBT TEX14 SHMT1 NR4A2 ZIK1 NFKBID CYB5B SAXO6 P2RX1 TCAIM SLC33A1 LACTB2 FADS6 PFKFB3 CHMP4C BEX5 GNB5 MX2 AK4 CCDC8 GPD1L CYP27B1 MUC17 BRI3BP FMO4 EID3 ELMOD2 GOLGA6A TRIM46 INSIG2 IGFN1 C5orf63 FCGBP FADS2 PRKAB1 B4GAT1 ZNF74 MX1 PBX1 FAM111A APOO QPRT PRKCG RASAL2 CCPG1 GIPC3 IL6 ANKRD28 PIP5KL1 RPL39L TMEM97 HAS1 NDUFA5 PRRX1 MAB21L3 LMNTD2 TBC1D8 NR4A3 ACTR6 STAU1 PHLDB2 EDN1 ARL14EP MAMSTR AHNAK C9 THAP5 ACADSB PPM1L EMP1 MYH11 HINT3 TAS1R1 PNPLA3 ORAI3 PDE4A GALNT3 TGDS AOX1 RASGRP3 CRB2 CRHBP HSD3B1 SMIM10 IFRD1 CAVIN1 CALB1 FBN2 ACE RBBP9 DCAF12 PLIN4 MYH9 CDC23 ARHGEF6 GBP3 LARGE1 ADGRE2 FAM162A PRMT6 INSIG1 VWA5B2 SPNS1 ZNHIT2 ACP4 FA2H ARFIP1 KLHL23 ZMIZ1 ERMP1 ABCB1 DYNC2LI1 SCUBE2 PLEKHM2 TRIQK MAGEH1 GRM2 NPC1 TTC39A THOC6 JAM2 AGPAT4 DNAJC24 PGRMC1 CCDC24 IRF9 MAGED1 LIPE SPOCK3 PEX11A
Column: 13048_2024_1573_MOESM2_ESM.xlsx-res_2_7_new-gene_name

Paper: PMC11657518
